Paper: PMC12072690
Source: Rummagene, which extracts columns of genes from supplementary tables. Genes are given as human symbols even where the study used another organism, and not in the table's order.

Column: ijms-26-04338.nxml-Table_2-Upstream_Regulator
Genes (17): GATA1, PTF1A, MEF2C, LTBR, IL1B, NR5A2, FBXO32, TGFB1, AGT, NFAT5, TP53, ARID1A, LHX1, RELA, F2, REST, KDM5A
